Paper: PMC8564392
Source: Rummagene, which extracts columns of genes from supplementary tables. Genes are given as human symbols even where the study used another organism, and not in the table's order.

Column: Table4.xlsx-Foglio6-FROM
Caption: Click here for additional data file
Genes (77): ACTB, AKT2, ANXA1, AR, ARNT, ARRB1, ATF2, BCL2L1, BCL6, BRCA1, BTG3, CAV1, CCND1, CD44, CD82, CREB1, CSNK2B, CTSD, DDR1, E2F1, E2F4, EEF1G, EGFR, ERBB2, ETS1, ETV1, EZH2, FOS, GADD45B, HDAC1, HIF1A, HINT1, HSP90AB1, HSPB1, IFI16, IKBKG, IRF9, ITGB4, MAP3K7, MCM7, MTA1, MYC, NCOA4, NFE2L2, NFKB1, NR3C1, PARP1, PCGF5, PLAU, PLAUR, PLK2, PML, PPARD, PPARG, PPP2R3C, PSMD4, RB1, REL, RELA, SETDB1, SMAD3, SOD1, SQSTM1, ST14, STAT1, STAT3, STAT5A, SYNPO, TGFB1, TM4SF1, TNRC6A, TP53, TRIB3, TRIM29, UBE2D1, WWP1, YWHAB

Column: Table4.xlsx-Foglio6-TO
Caption: Click here for additional data file
Genes (83): A2M, ACTB, AKT2, ARAF, ARNT, ATF2, BAX, BCL2L1, BRCA1, BTG3, CAV1, CCND1, CD44, CD82, CREB1, CSNK2B, CTSD, CYP3A4, DDR1, E2F1, EGFR, EPHA2, ERBB2, ETS1, ETV1, EZH2, FOS, GADD45B, HDAC1, HIF1A, HMGCR, HSP90AB1, IFI16, IKBKG, INSR, ITGB4, KRT15, KRT17, KRT5, LAPTM5, LDHB, MAP3K4, MAP3K7, MCM7, MTA1, NEDD9, NFE2L2, NFKB1, NR3C1, PARP1, PAX6, PLAT, PLAU, PLAUR, PLK2, PML, PPARD, PPARG, PSMD4, RB1, REL, RELA, S100A10, SERPINA3, SETDB1, SLC3A2, SMAD3, SMAD4, SOD1, SQSTM1, ST14, STAT1, STAT3, STAT5A, SYNPO, TGFB1, TK1, TNRC6A, TP53, TRIB3, UBQLN1, VIM, YWHAB

Column: Table5.xlsx-Table_1-NODE_TARGET
Caption: Click here for additional data file
Genes (85): A2M, ACTB, AKT2, ARAF, ARNT, ATF2, BAX, BCL2L1, BRCA1, BTG3, CAV1, CCND1, CD44, CD82, CREB1, CSNK2B, CTSD, CYP3A4, DDR1, E2F1, EGFR, EPHA2, ERBB2, ETS1, ETV1, EZH2, FOS, GADD45B, HDAC1, HIF1A, HMGCR, HSP90AB1, IFI16, IKBKG, INSR, ITGB4, KRT15, KRT17, KRT5, LAPTM5, LDHB, MAP3K4, MAP3K7, MCM7, MTA1, NEDD9, NFE2L2, NFKB1, NR3C1, PARP1, PAX6, PLAT, PLAU, PLAUR, PLK2, PML, PPARD, PPARG, PSMD4, RB1, REL, RELA, S100A10, SERPINA3, SETDB1, SLC3A2, SMAD3, SMAD4, SOD1, SQSTM1, ST14, STAT1, STAT3, STAT5A, SYNPO, TGFB1, TGFBR1, TGFBR2, TK1, TNRC6A, TP53, TRIB3, UBQLN1, VIM, YWHAB

Column: Table3.xlsx-Resultado-Targets_1
Caption: Click here for additional data file
Genes (52): ANXA1, BAX, BCL2L1, BTG3, CAV1, CCND1, CD44, CD81, CD82, CSNK2B, CTSD, DDIT4, EPHA2, FOS, GADD45A, GADD45B, HINT1, HMGB2, HSP90AB1, HSPB1, IFITM3, ITGB4, KRT15, KRT17, KRT5, LAPTM5, LDHB, MAP4K1, MMP2, PLAT, PLAU, PLAUR, PLK2, RPL18, RPS12, S100A10, SAT1, SCGB1A1, SERPINA3, SLC3A2, SLPI, SOD1, SOD2, SQSTM1, ST14, SYNPO, TGFB1, TK1, TM4SF1, TRIB3, VIM, YWHAB

Column: Table2.xlsx-Análise-KRAS_Up
Caption: Click here for additional data file
Genes (200): ABCB1, ACE, ADAM17, ADAM8, ADAMDEC1, ADGRA2, ADGRL4, AKAP12, AKT2, ALDH1A2, ALDH1A3, AMMECR1, ANGPTL4, ANKH, ANO1, ANXA10, APOD, ARG1, ATG10, AVL9, BIRC3, BMP2, BPGM, BTBD3, BTC, C3AR1, CA2, CAB39L, CBL, CBR4, CBX8, CCL20, CCND2, CCSER2, CD37, CDADC1, CFB, CFH, CFHR2, CIDEA, CLEC4A, CMKLR1, CPE, CROT, CSF2, CSF2RA, CTSS, CXCL10, CXCR4, DCBLD2, DNMBP, DOCK2, DUSP6, EMP1, ENG, EPB41L3, EPHB2, EREG, ERO1A, ETS1, ETV1, ETV4, ETV5, EVI5, F13A1, F2RL1, FBXO4, FCER1G, FGF9, FLT4, FUCA1, G0S2, GABRA3, GADD45G, GALNT3, GFPT2, GLRX, GNG11, GPNMB, GPRC5B, GUCY1A1, GYPC, H2BC3, HBEGF, HDAC9, HKDC1, HOXD11, HSD11B1, ID2, IGF2, IGFBP3, IKZF1, IL10RA, IL1B, IL2RG, IL33, IL36R, IL7R, INHBA, IRF8, ITGA2, ITGB2, ITGBL1, JUP, KCNN4, KIF5C, KLF4, LAPTM5, LAT2, LCP1, LIF, LY96, MAFB, MALL, MAP3K1, MAP4K1, MAP7, MMD, MMP10, MMP11, MMP9, MPZL2, MTMR10, MYCN, NAP1L2, NGF, NIN, NR0B2, NR1H4, NRP1, PCP4, PCSK1N, PDCD1LG2, PECAM1, PEG3, PIGR, PLAT, PLAU, PLAUR, PLEK2, PLVAP, PPBP, PPP1R15A, PRDM1, PRELID3B, PRKG2, PRRX1, PSMB8, PTBP2, PTCD2, PTGS2, PTPRR, RABGAP1L, RBM4, RBP4, RELN, RETN, RGS16, SATB1, SCG3, SCG5, SCN1B, SDCCAG8, SEMA3B, SERPINA3, SLPI, SNAP25, SNAP91, SOX9, SPARCL1, SPON1, SPP1, SPRY2, ST6GAL1, STRN, TFPI, TLR8, TMEM100, TMEM158, TMEM176A, TMEM176B, TNFAIP3, TNFRSF1B, TNNT2, TOR1AIP2, TPH1, TRAF1, TRIB1, TRIB2, TSPAN1, TSPAN13, TSPAN7, USH1C, USP12, VWA5A, WDR33, WNT7A, YRDC, ZNF277, ZNF639

Column: Table2.xlsx-Análise-KRAS_DN
Caption: Click here for additional data file
Genes (198): ABCB11, ABCG4, ACTC1, ADRA2C, AKR1B10, ALOX12B, AMBN, ARHGDIG, ARPP21, ASB7, ATP4A, ATP6V1B1, BARD1, BMPR1B, BRDT, BTG2, C5, CACNA1F, CACNG1, CALCB, CALML5, CAMK1D, CAPN9, CCDC106, CCNA1, CCR8, CD207, CD40LG, CD80, CDH16, CDKAL1, CELSR2, CHRNG, CHST2, CKM, CLDN16, CLDN8, CLPS, CLSTN3, CNTFR, COL2A1, COPZ2, COQ8A, CPA2, CPB1, CPEB3, CYP11B2, CYP39A1, DCC, DLK2, DTNB, EDAR, EDN1, EDN2, EFHD1, EGF, ENTPD7, EPHA5, FGF16, FGF22, FGFR3, FGGY, FSHB, GAMT, GDNF, GP1BA, GP2, GPR19, GPR3, GPRC5C, GRID2, GTF3C5, HNF1A, HSD11B2, HTR1B, HTR1D, IDUA, IFI44L, IFNG, IGFBP2, IL12B, IL5, INSL5, IRS4, ITGB1BP2, ITIH3, KCND1, KCNE2, KCNMB1, KCNN1, KCNQ2, KLHDC8A, KLK7, KLK8, KRT1, KRT13, KRT15, KRT4, KRT5, LFNG, LGALS7, LYPD3, MACROH2A2, MAGIX, MAST3, MEFV, MFSD6, MSH5, MTHFR, MX1, MYH7, MYO15A, MYOT, NGB, NOS1, NPHS1, NR4A2, NR6A1, NRIP2, NTF3, NUDT11, OXT, P2RX6, P2RY4, PAX3, PAX4, PCDHB1, PDCD1, PDE6B, PDK2, PKP1, PLAG1, PNMT, PRKN, PRODH, PROP1, PTGFR, PTPRJ, RGS11, RIBC2, RSAD2, RYR1, RYR2, SCGB1A1, SCN10A, SELENOP, SERPINA10, SERPINB2, SGK1, SHOX2, SIDT1, SKIL, SLC12A3, SLC16A7, SLC25A23, SLC29A3, SLC30A3, SLC38A3, SLC5A5, SLC6A14, SLC6A3, SMPX, SNCB, SNN, SOX10, SPHK2, SPRR3, SPTBN2, SSTR4, STAG3, SYNPO, TAS2R4, TCF7L1, TCL1A, TENM2, TENT5C, TEX15, TFAP2B, TFCP2L1, TFF2, TG, TGFB2, TGM1, THNSL2, THRB, TLX1, TNNI3, TSHB, UGT2B17, UPK3B, VPREB1, VPS50, WNT16, YBX2, YPEL1, ZBTB16, ZC2HC1C, ZNF112

Column: Table2.xlsx-Análise-p53
Caption: Click here for additional data file
Genes (199): ABAT, ABCC5, ABHD4, ACVR1B, ADA, AEN, AK1, ALOX15B, ANKRA2, APAF1, APP, ATF3, BAIAP2, BAK1, BAX, BLCAP, BMP2, BTG1, BTG2, CASP1, CCND2, CCND3, CCNG1, CCNK, CCP110, CD81, CD82, CDH13, CDK5R1, CDKN1A, CDKN2A, CDKN2AIP, CDKN2B, CEBPA, CGRRF1, CLCA2, COQ8A, CSRNP2, CTSD, CTSF, CYFIP2, DCXR, DDB2, DDIT3, DDIT4, DEF6, DGKA, DNTTIP2, DRAM1, EI24, ELP1, EPHA2, EPHX1, EPS8L2, ERCC5, F2R, FAM162A, FAS, FBXW7, FDXR, FGF13, FOS, FOXO3, FUCA1, GADD45A, GLS2, GM2A, GPX2, H1-2, H2AC25, H2AJ, HBEGF, HDAC3, HEXIM1, HINT1, HMOX1, HRAS, HSPA4L, IER3, IER5, IFI30, IL1A, INHBB, IP6K2, IRAG2, IRAK1, ISCU, ITGB4, JAG2, JUN, KIF13B, KLF4, KLK8, KRT17, LDHB, LIF, MAPKAPK3, MDM2, MKNK2, MXD1, MXD4, NDRG1, NHLH2, NINJ1, NOL8, NOTCH1, NUDT15, NUPR1, OSGIN1, PCNA, PDGFA, PERP, PHLDA3, PIDD1, PITPNC1, PLK2, PLK3, PLXNB2, PMM1, POLH, POM121, PPM1D, PPP1R15A, PRKAB1, PRMT2, PROCR, PTPN14, PTPRE, RAB40C, RACK1, RAD51C, RAD9A, RALGDS, RAP2B, RB1, RCHY1, RETSAT, RGS16, RHBDF2, RNF19B, RPL18, RPL36, RPS12, RPS27L, RRAD, RRP8, RXRA, S100A10, S100A4, SAT1, SDC1, SEC61A1, SERPINB5, SERTAD3, SESN1, SFN, SLC19A2, SLC35D1, SLC3A2, SLC7A11, SOCS1, SP1, SPHK1, ST14, STEAP3, STOM, TAP1, TAX1BP3, TCHH, TCN2, TGFA, TGFB1, TM4SF1, TM7SF3, TNFSF9, TNNI1, TOB1, TP53, TP63, TPD52L1, TPRKB, TRAF4, TRAFD1, TRIAP1, TRIB3, TSC22D1, TSPYL2, TXNIP, UPP1, VAMP8, VDR, VWA5A, WRAP73, WWP1, XPC, ZBTB16, ZFP36L1, ZMAT3, ZNF365

Column: Table2.xlsx-Análise-Apoptosis
Caption: Click here for additional data file
Genes (161): ADD1, AIFM3, ANKH, ANXA1, APP, ATF3, AVPR1A, BAX, BCAP31, BCL10, BCL2L1, BCL2L10, BCL2L11, BCL2L2, BGN, BID, BIK, BIRC3, BMF, BMP2, BNIP3L, BRCA1, BTG2, BTG3, CASP1, CASP2, CASP3, CASP4, CASP6, CASP7, CASP8, CASP9, CAV1, CCNA1, CCND1, CCND2, CD14, CD2, CD38, CD44, CD69, CDC25B, CDK2, CDKN1A, CDKN1B, CFLAR, CLU, CREBBP, CTH, CTNNB1, CYLD, DAP, DAP3, DCN, DDIT3, DFFA, DIABLO, DNAJA1, DNAJC3, DNM1L, DPYD, EBP, EGR3, EMP1, ENO2, ERBB2, ERBB3, EREG, ETF1, F2, F2R, FAS, FASLG, FDXR, FEZ1, GADD45A, GADD45B, GCH1, GNA15, GPX1, GPX3, GPX4, GSN, GSR, GSTM1, GUCY2D, H1-0, HGF, HMGB2, HMOX1, HSPB1, IER3, IFITM3, IFNB1, IFNGR1, IGF2R, IGFBP6, IL18, IL1A, IL1B, IL6, IRF1, ISG20, JUN, KRT18, LEF1, LGALS3, LMNA, LUM, MADD, MCL1, MGMT, MMP2, NEDD9, NEFH, PAK1, PDCD4, PDGFRB, PEA15, PLAT, PLCB2, PLPPR4, PMAIP1, PPP2R5B, PPP3R1, PPT1, PRF1, PSEN1, PSEN2, PTK2, RARA, RELA, RETSAT, RHOB, RHOT2, RNASEL, ROCK1, SAT1, SATB1, SC5D, SLC20A1, SMAD7, SOD1, SOD2, SPTAN1, SQSTM1, TAP1, TGFB2, TGFBR3, TIMP1, TIMP2, TIMP3, TNF, TNFRSF12A, TNFSF10, TOP2A, TSPO, TXNIP, VDAC2, WEE1, XIAP

Column: Table2.xlsx-Análise-Additional_nodes
Caption: Click here for additional data file
Genes (5): CSNK2B, HSP90AB1, TK1, VIM, YWHAB

Column: Table1.xlsx-Foglio1-gene_name
Caption: Click here for additional data file
Genes (102): A2M, ACTB, AKT2, ANXA1, AR, ARAF, ARNT, ARRB1, ATF2, BAX, BCL2L1, BCL6, BRCA1, BTG3, CAV1, CCND1, CD44, CD82, CREB1, CSNK2B, CTSD, CYP3A43, DDR1, E2F1, E2F4, EEF1G, EGFR, EPHA2, ERBB2, ETS1, ETV1, EZH2, FOS, GADD45B, HDAC1, HIF1A, HINT1, HMGCR, HSP90AB1, HSPB1, IFI16, IKBKG, INSR, IRF9, ITGB4, KRT15, KRT17, KRT5, LAPTM5, LDHB, MAP3K4, MAP3K7, MCM7, MTA1, MYC, NCOA4, NEDD9, NFE2L2, NFKB1, NR3C1, PARP1, PAX6, PCGF5, PLAT, PLAU, PLAUR, PLK2, PML, PPARD, PPARG, PSMD4, RB1, REL, RELA, S100A10, SAT1, SERPINA3, SETDB1, SLC3A2, SMAD3, SMAD4, SOD1, SQSTM1, ST14, STAT1, STAT3, STAT5A, SYNPO, TGFB1, TGFBR1, TGFBR2, TK1, TM4SF1, TNRC6A, TP53, TRIB3, TRIM29, UBE2D1, UBQLN1, VIM, WWP1, YWHAB

Column: Table6.xlsx-BINLAST-gene_name
Caption: Click here for additional data file
Genes (102): A2M, ACTB, AKT2, ANXA1, AR, ARAF, ARNT, ARRB1, ATF2, BAX, BCL2L1, BCL6, BRCA1, BTG3, CAV1, CCND1, CD44, CD82, CREB1, CSNK2B, CTSD, CYP3A4, DDR1, E2F1, E2F4, EEF1G, EGFR, EPHA2, ERBB2, ETS1, ETV1, EZH2, FOS, GADD45B, HDAC1, HIF1A, HINT1, HMGCR, HSP90AB1, HSPB1, IFI16, IKBKG, INSR, IRF9, ITGB4, KRT15, KRT17, KRT5, LAPTM5, LDHB, MAP3K4, MAP3K7, MCM7, MTA1, MYC, NCOA4, NEDD9, NFE2L2, NFKB1, NR3C1, PARP1, PAX6, PCGF5, PLAT, PLAU, PLAUR, PLK2, PML, PPARD, PPARG, PSMD4, RB1, REL, RELA, S100A10, SAT1, SERPINA3, SETDB1, SLC3A2, SMAD3, SMAD4, SOD1, SQSTM1, ST14, STAT1, STAT3, STAT5A, SYNPO, TGFB1, TGFBR1, TGFBR2, TK1, TM4SF1, TNRC6A, TP53, TRIB3, TRIM29, UBE2D1, UBQLN1, VIM, WWP1, YWHAB
